Paper: PMC8509894 (part 1 of 2)
Gene lists read by software from the paper's tables and supplementary files (Rummagene). Names were converted to human gene symbols, whatever the organism studied; row order is not kept.

Column: pgen.1009493.s006.txt--ensg
Caption: each statistic as the most extreme 5% quantile value from its genome-wide distribution [8,82] (**S6 Table**)  Adaptive introgression outliers.1000 SNPs had outlier values for all three introgression statistics: RD, Q95, and U20. Columns 1–13 are: 1) Chromosome; 2) Position; 3) rsID; 4) GTEx SNP ID. "NA" indicates the SNP is not an eQTL in GTEx; 5) Modern human allele; 6) Neanderthal allele; 7) Neanderthal allele frequency, 8) Ensembl gene id, 9) Gene symbol, 10) 50 kb genomic window where SNP resides, 11) RD statistic, 12) Q95 statistic, 13) U20 statistic.(TXT)  Click here for additional data file
Genes (89): CTSS, BPIFC, MIDEAS, CEP72, SV2A, HEATR4, RBM27, UBE2D4, PLAC8L1, ZDHHC20, AEBP1, PTHLH, KRT80, BLK, NME7, PNMA1, BLVRA, PLEKHO1, EXOC3, STK17A, SYNGR3, PGR, HTR1B, TCF21, CNTN4, THSD7B, MRPS35, SH3RF2, RPRD2, ZNF483, PTGR1, COA1, DNAL1, CTSB, MARCO, EYA4, LY75, MMP27, ACOT2, CCDC91, POLM, LTA4H, ZNF598, MTIF3, KIF16B, GFER, ZNF410, SNRPF, PROSER2, SLC5A4, AMDHD1, PSEN1, SLC9A3, SSPN, TLR2, MICU2, RNF175, MSR1, PAPLN, TPPP, FBXO7, KLHL42, MANSC4, DTX1, LARS1, GALNT18, FAM167A, VPS45, MTMR11, GJA1, NUMB, PTGR2, LIPI, FSTL5, HAL, RTCB, NDUFB10, MTMR7, PPP2R5A, GTF3A, SLC1A4, ACOT1, SEMA4D, PPP2R5C, ATP1B1, RPS2, PRDM5, NETO1, TAF1B

Column: pgen.1009493.s006.txt--g_id
Genes (89): MRPS21, CTSB, ZDHHC20, LIPI, SLC1A4, ZNF483, EXOC3, HTR1B, AMDHD1, ACOT2, PPP2R5A, MTIF3, LTA4H, PSEN1, SEMA4D, PLAC8L1, MSR1, COA1, MTMR7, KRT80, ZNF410, RPRD2, SNRPF, NME7, FBXO7, SV2A, LY75, DTX1, MIDEAS, KLHL42, DNAL1, PROSER2, MRPS35, CNTN4, PRDM5, PTHLH, RNF175, MARCO, FSTL5, BLVRA, NUMB, UBE2D4, GJA1, LARS1, BPIFC, SSPN, TLR2, SLC9A3, SLC5A4, SYNGR3, NETO1, PAPLN, PNMA1, RPS2, KIF16B, STK17A, NDUFB10, MMP27, CEP72, MICU2, ACOT1, TAF1B, GFER, HAL, ZNF598, POLM, EYA4, SH3RF2, PTGR2, ATP1B1, RTCB, BLK, THSD7B, PPP2R5C, PGR, PLEKHO1, VPS45, AEBP1, MTMR11, RBM27, CTSS, MANSC4, FAM167A, CCDC91, GTF3A, HEATR4, GALNT18, TPPP, PTGR1

Column: pgen.1009493.s002.txt--ensg
Caption: in at least one condition, corresponding to 15,026 unique SNPs and 1,629 unique genes (**S2 Table**)  N-eQTLs.For each N-SNP, we annotated the gene it regulates in GTEx and whether that gene is differentially expressed in Moyerbrailean et al [30]. Allele frequencies are from the 1000 Genomes project. Columns 1–47 are: 1) Chromosome; 2) Position; 3) rsID; 4) GTEx SNP ID. "NA" indicates the SNP is not an eQTL in GTEx; 5) Modern human allele; 6) Neanderthal allele; 7) Global allele frequency, 8) East Asian allele frequency, 9) American allele frequency, 10) European allele frequency, 11) South Asian allele frequency, 12) African allele frequency, 13) Ensembl gene id, 14) Gene symbol, 15–46) Treatments from Moyerbrailean et al [30]. "1" indicates the gene is differentially expressed in that condition in at least one cell type, 47) "1" indicates the gene is not differentially expressed in response to any treatment.(TXT)  Click here for additional data file
Genes (1264): GPER1, ST6GAL1, SLC35D2, KRTAP5-5, PGAP2, PHYHIP, GHR, DPY30, SLAMF8, SMAP2, RBM27, VAT1L, ZSCAN31, RCCD1, ZBED4, TNFRSF8, SNAPC1, KCTD17, C5orf46, VPS9D1, MCU, STXBP5L, RAB11FIP2, FOXL1, TBC1D32, ILDR2, USP6NL, ISLR, SOX5, NT5DC3, CFAP44, LFNG, MLEC, BCO2, MDN1, LRFN1, KMT2A, RFTN1, TUBB3, DPYD, HOOK1, DNAJC9, AMDHD1, LMTK2, RNF168, MARCHF3, RPS2, CLEC3A, CORO2A, GPR12, APBB2, GLO1, ABRACL, ANGPTL1, ACVRL1, HYAL1, ADH7, PAPLN, TJAP1, NANS, UCHL1, LTA4H, SYNPO, CTSC, ZNF138, SEC24D, MUC20, MTMR12, GORASP1, SUPT4H1, ATP1B1, TMPRSS13, MATN2, ENTPD5, ARL6IP5, RNF20, ZNF875, DDX6, CPSF2, NUDT5, OSBPL6, RAD23B, WNK2, PRDX3, UBOX5, MYG1, BAIAP2, SGPP2, ASPG, ZNF280D, ZIC1, APH1B, MRPS16, SPTLC3, G3BP1, RPL36, METTL14, JAG1, BBS12, PAN2, BLK, PGAP4, CHST12, NOM1, OAZ2, CNTFR, ERICH2, SLC7A9, TSPAN9, FOSL2, GSDMC, UNC45A, NUMBL, MICOS13, NSL1, TFDP2, PM20D2, EGFR, SLC9D1, PRDM15, MFAP3L, ZNF273, BTD, VKORC1L1, AMT, TARS2, MAVS, CPNE2, PCDHA7, MIA, MLPH, TULP1, ZFR, COL20A1, MRFAP1L2, MYOM2, TDRD5, TDRD3, SLC6A11, TPPP, TRERF1, UMAD1, COL13A1, GSTCD, CREG1, CHSY3, KATNAL2, CWF19L2, KLHDC8A, TIGD4, MRPL32, ESPL1, CXCR6, ETFB, REV3L, GJA1, RNF175, PSEN1, ATP6V1E2, DNALI1, FIGNL1, PRKRA, NEK10, SSRP1, CPT1B, RAP1B, SOAT2, BIRC7, MED12L, FSTL5, SFTPC, PCDHGA2, NISCH, MTHFSD, CAST, PDE11A, PDCD7, SOAT1, GSDMB, HLA-G, NELL2, MIDEAS, MFF, SLC1A4, BASP1, LBR, PPP1R2, ANKLE2, GALNT5, NCAPH2, ATP1B3, SLC4A11, ZBTB20, RNF123, TENT4A, ERV3-1, CCZ1B, SPINK7, ANXA5, FCGR2B, ATXN2, PNMA1, PAFAH1B2, SCN2B, ADGRB3, TMEM63C, FBXO15, SSB, OMA1, ZDHHC11, ERAP2, TAF1B, C2CD5, SLCO1C1, IRF6, CATSPERB, MR1, SPX, SMIM28, SLCO4C1, TLR9, PIGF, ACOT2, FDX2, EFL1, SLC5A12, MCM8, ZDHHC2, H1-0, ARHGAP31, CNTN1, SECISBP2, PRRG4, WFS1, C10orf143, LRRC73, FYCO1, MVK, WDR72, CXXC5, CYB5A, ZFYVE1, HRAS, KHDC1L, TNNC2, RBM24, RFX7, RIN3, NOL11, VAPB, PLXNA2, ZNF189, RAB11A, ZNF276, STON1, CPE, MINDY1, TOR1AIP1, TOR1B, NCBP3, ABCF3, NPHP3, KBTBD11, C14orf132, GALNT15, MYBPC1, MTIF3, FASTKD1, SLC1A2, FAM120AOS, MINAR1, ALDH6A1, SLC2A5, USP53, AP2A2, FAM177B, NUDT13, GPCPD1, TRIM68, RASGRP3, SELENOS, APOA1, FAM186B, USP24, LCN2, LYVE1, NMU, CCDC28A, SH3TC2, NBEAL2, CDC14A, CABCOCO1, MYBPH, SIDT2, ATP5MC2, SNX8, MFHAS1, XPO5, TCF21, FRMD6, PMS2, CNTN4, DNAL1, FAM86B1, MAFK, RPP25L, B3GAT2, TNFAIP2, NEDD4L, FAXC, DRC10, GJA3, PAQR8, PDCD5, METTL18, SYT1, RAB29, DDX59, DGKD, SUSD2, FAM184A, ALKBH2, KYNU, EXOC1, PIWIL2, C9orf152, PDK1, PIGB, COL15A1, ZXDC, GALT, TMEM132D, LRIG3, GPC1, ABCG1, ZDHHC11B, AUTS2, BRSK2, RALB, CTSB, LIMS2, USP54, ZDHHC20, MFAP3, TOGARAM2, ABCC10, CCDC77, UGT3A2, POLR1F, TRAM2, ANKRD53, SSPN, PSMA2, COX16, NBEA, DDX18, NUPR2, ATP23, GPD2, ZNF107, SUCLG2, RTN1, PISD, GALNS, UQCC6, WLS, POPDC1, H3C12, SLC6A20, GATB, PPP2R5A, C1orf226, HAL, PLEKHB1, CBFA2T2, ZNF587, BACC1, CCSER2, VWA3B, PRND, RABL3, PTDSS2, SEC61A2, VWDE, TC2N, BMP1, BDKRB1, MYL3, WWP1, PHRF1, ZNF713, AKIP1, PRSS12, KLC4, ECD, BTF3, GABRP, TPP2, MED21, ZSCAN26, MRPL14, PALS2, S1PR3, TUBGCP6, SLC12A8, CNOT7, WDR87, GRIP1, SH2D4A, TMEM41B, PIWIL1, RHOBTB1, IMMT, PTK7, HOMER2, ENDOD1, FBXO45, CUL9, UST, TSTD1, LIPI, SLC16A11, NT5DC2, C18orf63, ATP9B, CBR3, ZNF500, BNIP3, ATP6V1D, CCR5, DRC5, C7orf25, GK5, GMDS, MYBBP1A, COL22A1, HHAT, ZNF391, APAF1, SERTAD2, ID4, SUSD3, EIF2S1, PTPRR, RPRD2, NME7, KCNAB3, FRS2, ARHGAP42, MMP27, PTPRE, NAA80, AXDND1, KIF14, RTKN2, RPS26, ADGRG5, OXCT1, RNF24, ADAM33, DBNDD1, CNGB3, FBXW10B, CPM, ZNF853, ERAP1, EFCAB8, AKAP13, KCNAB1, FAP, PTPRK, FAM111A, PIERCE2, LGALS8, SEC14L6, POLR2M, NEUROD2, FAM120A, MCTP1, STRA6, OR2B8, TCF7L1, FLVCR1, ARHGEF26, PON2, PLEKHA5, DLK1, RAD21, HYAL3, TAF1C, APLNR, USP49, C1orf115, KIF16B, LYSMD2, GLT1D1, CNPY2, BRD9, SNRPF, C19orf18, PPA2, THRB, FANCA, DDIT4L, ISOC1, POLR3D, MYOZ1, FBXO7, MYO1H, TMEM141, OAS1, APOD, EXOC3, FAM167A, TRIM2, PLSCR1, DEF8, CCNA2, MT1X, TXNRD3, DYRK1A, LHPP, DNAH14, PLB1, WDR90, SHOC1, IDE, COMTD1, ERVH48-1, ZDHHC17, NSUN6, GALNT14, TMEM106B, CNOT12, OSTN, CCDC78, LNX2, KCTD10, SLIT3, DCAF4, ALOX5, SELENBP1, PSD3, CYP2J2, PCLO, AARS2, METAP1, MFN2, SLC17A5, MRPL2, MRPL35, SLC6A12, CAPN11, IYD, POLR1D, IGSF8, HSF2, PIK3IP1, ZMYND10, LIN52, KCNK5, RMDN1, DDC, ZNF318, PBRM1, USP20, CEACAM19, LALBA, P2RX4, HSDL2, IQSEC3, LACTB, RITA1, PAIP1, OAS3, PRDM8, TCF25, CEP170B, VPS13A, HIF3A, OR51E1, DNPH1, PCDHB8, NDUFAF7, SEMA3A, DNAAF1, CCDC91, FCHSD1, EYA4, FOXN3, TATDN3, PCYOX1L, NLRC3, SPACA9, SPATA45, CNTN6, TWF1, SH3GLB1, C4BPA, NELL1, OAF, RBP7, KRT6C, COL21A1, PTHLH, ATP1A4, CFAP70, FAM124B, PLA2R1, PIM3, NENF, RNASEK, DNAH10, HACD2, GSDMA, TXN2, ZNF549, THSD7A, MTFR1, SCMH1, PDC, SCYL3, DOK3, LOXHD1, RNF187, SPIRE2, NUMB, P3H2, AMPH, MSR1, ATRN, ZNF586, NRAS, SLC25A3, SURF4, RNF227, STX7, KCNJ9, PPP2R5C, CHAF1B, ARSA, UBE2T, NUDT2, HMSD, GLP1R, VPS41, PLEKHG1, RECQL, COQ8B, INPP5A, ATG14, RBP4, DAAM1, SLC39A5, ADD2, SLC29A1, TAGLN, AKAP7, DNAH12, SNRPE, TMEM123, NDC1, AADAT, ROR2, PIBF1, CPNE8, UBAP1, L1TD1, ANO3, ADH5, GALNT18, RPL13, SLC25A29, PGBD1, MGRN1, SERPINB8, SPOPL, SIDT1, HSPG2, ULK3, EFHC1, HHEX, TNFAIP6, BMP7, PRSS23, TOR3A, HDAC10, NUP98, CEP72, REEP1, SLMAP, NOL8, SNX18, HMGN3, MYO10, SPINK5, NFKBIE, SUOX, TMEM150C, MOG, ZDHHC4, TEX9, FGD4, LOC441239, CTDP1, RBM19, CCDC88C, NNT, ADAMTS18, ELOVL6, TIPIN, BLVRA, KIF11, DHX36, TRPC6, COA1, CHST1, RASL11A, LDLRAD2, BCHE, TMEM106C, ARHGEF16, GPN1, STAT2, KLHL5, UNC79, TDG, RTCB, DUSP12, PHF14, ZNF793, CLBA1, L3HYPDH, ADGRA3, MYO3A, URGCP, CACFD1, H2AC11, ADI1, ITIH4, CDC50A, WDR4, DYNC1I1, MARCO, MYLK4, ANO9, CEP57, ARHGAP20, MTMR11, PPIE, ECM1, NTSR2, ERCC6L2, SH3GL3, ODR4, ABHD18, GRK5, MMP7, MIMS2, GTF2E1, AMFR, SMC2, HTR1B, PPP1R21, NBPF3, PLAAT1, TNNC1, FAM161B, CLPB, FIRRM, NECTIN1, CFAP36, FXYD6, FRY, ZNF609, EMC1, CPA4, RAD51C, CSNK2A2, DAGLB, ACOT1, NTN1, ZSCAN23, RHOF, SLC9A3, NALF1, TRIP13, NXPE3, CD34, HPCAL4, FKBP7, ALS2CL, RNASE4, C4BPB, ADH6, RNF141, TEX29, RARG, IMPG2, ZCCHC2, SPPL3, SPATA31F1, ORMDL3, DPF3, GNL3, PLAC8L1, CTC1, SLC24A4, SEMA6C, TUBB2A, PARP3, DCBLD1, NICN1, EXOC2, SNX1, SYNGR3, ATG4B, TMEM63B, FAM20B, RSPRY1, FMO5, LY75, CENPS, DEPP1, RGS7, IL11RA, SCUBE2, POLR1A, HYOU1, NRROS, TMEM267, PGR, MORC3, SKP2, NDUFB10, VLDLR, SMC3, TRIM61, SLC24A3, VGLL2, RASAL1, EVL, ZKSCAN3, DNAJC21, AMTN, RPH3AL, RAB5B, KIF1B, FXYD1, PTGR1, JKAMP, NPAS1, ICA1, ETAA1, CCZ1, HES6, CHD1L, FAABTP, ADAMTS13, MVB12B, KDR, SH3RF2, HEBP2, POFUT3, RTP3, PTAR1, SIRPB1, DPEP1, ZPBP2, PCDH1, CFAP263, RAB3GAP2, CARD19, DNASE1, PLLP, SPTLC1, DENND6A, CCL19, WDR7, ADPRHL1, PTPRN2, SLC5A4, IFT38, LRP1B, CNTLN, CCDC141, PHOSPHO2, TRAPPC2L, BMP8B, SYCE1L, GALNT16, KLHL31, TFG, KLHL42, SESTD1, PTPRB, NKAIN4, MICU3, ADH1C, HDHD5, PERP, ARID3B, ALCAM, IL23A, YIPF1, STIM1, ADIPOQ, SLC6A13, OXCT2, DDX60L, STAB1, CDK18, USP45, WEE1, MRAP, SLC15A4, CEP68, ARFGEF2, CDH13, ENAH, SCIN, CHKB, TMEM117, MANSC4, TOP3B, COLQ, PKIA, TRAF3IP3, SH3BGRL2, STRN4, THSD7B, LRRK2, AGFG1, ZNF622, B4GALT1, ARHGEF15, CTSS, UPP2, C15orf40, ZSCAN9, FFAR4, FAM181A, EFEMP1, POLD2, HEATR4, TUBAL3, GALNT17, FAM149B1, RGL2, NIPSNAP2, OTUD3, EID3, DISP1, CMTM7, RYR3, RAI14, TMED10, PRDM5, DRC11, CFHR3, TREML4, DYM, OAS2, EIF2AK1, SPTBN5, KIF24, HCK, STON1-GTF2A1L, CTPS1, ALG12, TMEM9B, CTSO, PELI2, CADPS, NETO1, DDX60, PLEKHO1, WFDC13, CDR2L, SLC35C1, MEGF6, FRMD3, ISLR2, GPR135, UBE2H, CRCP, BTN3A1, TEX261, HIVEP3, ROCK2, WWC1, CHL1, BLTP1, STK4, WWOX, ARHGEF10L, LEKR1, PLEK2, MEAF6, CUL7, NTN4, ADGRG1, RAB24, GALC, UNG, ZNF483, C1orf54, TRAF6, SUSD1, AEBP1, BTBD7, PCNX2, RFC1, CLOCK, UFM1, KLF3, TSPAN8, GPR65, QSER1, ZKSCAN4, AVEN, LRFN2, DNAAF4, C2CD2L, FAM241B, RRM1, SSBP3, TM7SF3, EPDR1, GATA3, CCDC8, ACYP1, MICU2, H2BC11, TMEM135, DNAJC24, POLM, CSAD, APRT, L3MBTL1, DBNL, GNAO1, TRMT9B, BCL10, KCNK17, PLXNA1, CCR1, CA12, MROH2A, CLEC12B, RAB38, BTN2A2, KRT80, MUC15, ACBD6, BLNK, WFDC10B, FOLR3, COQ6, C2CD4B, ITM2B, WNT4, EIF3D, UBE2D4, MYEF2, TRIM27, SMCO2, SLC60A2, GAD1, GLRB, PNISR, CAMKK2, PCM1, TMCC2, BOK, CEP89, SELE, TOR1A, TM4SF20, AP3B2, TRIM14, CRELD2, PNMA8A, CPNE4, PTGR2, DYNC1LI1, SUMF1, PSPH, RAMAC, LZTS3, LIPA, LARS1, NREP, SPRYD3, PPARGC1B, BHLHE41, SPRED2, STK17A, HAGHL, C2orf92, CCDC175, GPI, SRP9, SPICE1, UBE2R2, ATP5MJ, PLA2G7, ELFN1, INCENP, WFIKKN1, RAPGEF3, DAPK1, DUSP23, DNAI1, UBE4B, POMZP3, P2RX3, DEGS2, LGI3, APPL1, CCDC88A, FN3KRP, LRRC56, UBAP1L, WSB2, CYP11A1, TUSC1, KIF13A, SYT13, TDRD9, TPM1, TEKT3, ACTRT3, ADGRL2, TLR2, IFT54, ITGB6, EIF2AK2, VAX2, TTC21A, GSAP, BPIFC, BNIPL, MTMR7, PRKAB2, PHACTR3, ADRA1A, MSH6, OGFRL1, FAAP24, FOXK2, CSNK1G1, CCDC50, RNF122, EGR2, ST8SIA1, ZNF410, PMEPA1, CPNE7, AHNAK2, TRAF3IP2, BICD2, MRPL19, PIGBOS1, RAB27A, TFEB, SV2A, CNDP2, KIFAP3, PHLPP1, RBM44, KIF9, LRRFIP1, RFLNB, TSPAN2, MGMT, IL18, ZFP69B, ZNF143, PDE1A, FAS, ZFP57, FSD2, ERI1, ACP3, MAF, COL9A1, TRAP1, GTF2A1L, ADGRE1, RSL24D1, ASAH1, CLCN6, MUC4, ZNF598, LMBR1, VPS45, HDDC3, SYCE3, SFSWAP, TYSND1, BRAT1, MYOF, PXDN, C11orf16, SECTM1, PROSER2, CAMK2D, LRRC55, PTS, PYGL, CLN5, ZNF568, PRDM11, CIAO3, IFFO2, ZNF577, CES5A, EEF1AKMT2, ST8SIA5, NFYB, XDH, GFER, DTX1, TMEM183A, NEK9, UTP25, TRIM49C, SLFNL1, WRAP73, LEFTY2, SUCLG1, FAM219A, EIF2B2, CD2AP, SHISA2, SPDL1, ABT1, PLA2G4A, LYSMD1, OGN, PGBD4, ANKUB1, AKAP19, YEATS4, VPS53, RASSF9, MC1R, VNN1, GNG10, GTF3A, MARK1, MOB2, MOCS1, RNH1, LOC124904411, COQ10A, MRPS35, UFC1, SEMA4D, GABBR1, TRIP4, CRTAM, AIFM2

Column: pgen.1009493.s002.txt--g_id
Genes (1231): GALNT18, GRK5, HMSD, SHOC1, MYBBP1A, FSTL5, ZFR, MYBPC1, FAXC, DDX60L, PDCD7, TRERF1, SELE, LRRK2, NUMB, ELFN1, C1orf54, PCYOX1L, HIF3A, ACP3, PPARGC1B, PPP2R5C, TSPAN9, DRC5, PLEK2, PBRM1, ARHGEF16, MR1, POLR2M, GJA3, TULP1, CEP72, FAM20B, SOX5, HRAS, ZNF500, SV2A, DYNC1I1, L3MBTL1, TDG, FOXN3, CHST12, TSPAN8, UBE2H, PTGR1, UFC1, STK4, POLM, ACTRT3, ISLR2, CCL19, NEK9, OTUD7B, KCNAB1, SNX8, APAF1, BRAT1, ZNF609, SYCE1L, OAZ2, COQ10A, IFT38, TMEM123, BNIP3, FXYD1, KCTD17, FIRRM, BTF3, LRFN2, ACYP1, ATP6V1E2, SPATA45, ARHGEF10L, CBR3, EVL, NOL11, CDC50A, SLC25A3, SMC3, PTPRE, SUMF1, C2CD4B, TWF1, COL9A1, CCSER2, ARHGAP20, PSPH, TIGD4, KLHL5, RYR3, SPACA9, P3H2, CABCOCO1, SLC6A20, KBTBD11, BRD9, PNMA1, HES6, BASP1, FAM111A, SPRYD3, PPA2, PRSS12, SPATA31F1, SH3TC2, C2orf92, PTS, ATP1B1, KIF14, C10orf143, BTD, WDR87, DYRK1A, PRRC2B, C2CD5, GPCPD1, VPS13A, JAG1, PRICKLE4, TIPIN, GJA1, FAP, SLC6A12, TMCC2, GSDMC, ASPG, ANO9, DBNDD1, MGMT, SERTAD2, METTL18, MSR1, FN3KRP, PELI2, MTHFSD, ZDHHC11B, MYOM2, RAB29, TOR1B, TMEM41B, ZNF598, FAAP24, SSB, EYA4, GRIP1, KLC4, IGSF8, EIF2B2, VWA3B, CNDP2, AMPH, ABCG1, PRND, GSDMA, RFLNB, TDRD9, GSDMB, RITA1, LNX2, SFSWAP, CHSY3, RSL24D1, DNPH1, MATN2, HEATR4, DNAJC21, SH3GL3, PRDM5, RPS26, CTSB, PPIE, SURF4, PMEPA1, DYM, AIFM2, ASAH1, LCN2, IFT54, PLEKHB1, MLEC, MVK, UBE4B, GPI, SLC16A11, WWP1, RFC1, DPYD, NBEAL2, CCNA2, ZKSCAN4, SEMA6C, ICA1, C2CD2L, ATP1B3, EFCAB8, RFX7, AEBP1, OXCT2, CATSPERB, CORO2A, KRT80, VPS53, DPEP1, TPP2, PHRF1, TMEM106C, DDX59, TMEM9B, OAF, ZFYVE1, APH1B, GNG10, RNASEK, RPP25L, COMTD1, WFDC10B, CCDC141, CHL1, ANKRD53, TPM1, FAM86B1, PIGF, TFG, NPAS1, WEE1, KATNAL2, AUTS2, HOMER2, VPS9D1, GPER1, IMMT, SPTBN5, ROCK2, BLNK, USP6NL, ETFB, RNASE4, PRDM15, SH3RF2, PDCD5, C4BPA, NSUN6, EEF1AKMT2, MC1R, ATP6V1D, ALCAM, ZNF568, WFDC13, FSD2, WWC1, PIGB, LRRFIP1, UGT3A2, USP49, FBXW10B, RBM27, SCYL3, ACVRL1, STRA6, PGBD4, CEP68, RBM24, FKBP7, ERAP1, HHEX, ANGPTL1, ZNF713, SLC15A4, LYSMD2, ZFP57, UBE2R2, PGR, ANKLE2, BLTP1, SYCE3, SKP2, EXOC2, CNPY2, PRDM11, AXDND1, STAB1, USP45, NANS, EPDR1, RAD23B, TRAF3IP2, CCZ1B, MYG1, SLC1A2, CPT1B, GTF2E1, FAM186B, FLVCR1, CWF19L2, SEC61A2, STRN4, COQ8B, PPP1R2, ATP9B, KCNK5, FMO5, TMEM150C, TXN2, TMEM141, ULK3, SPIRE2, CHKB, MTFR1, NLRC3, FAM120AOS, BBS12, REV3L, MEGF6, ABCF3, POMZP3, LRP1B, FXYD6, RIN3, SLC1A4, BCL10, NUDT13, OGFRL1, SYNGR3, SLAMF8, SLC35D2, ATP5MJ, C15orf40, TPPP, ATRN, MRPL19, CNTLN, PHLPP1, TRIM27, COQ6, ST8SIA1, NOL8, ZKSCAN3, ZNF318, ZNF107, ARID3B, MICAL2, KIF9, TEX261, SUPT4H1, RAB5B, PAIP1, ZNF189, STAT2, ATXN2, JKAMP, TNNC1, TRAP1, NELL1, DNASE1, MARCO, GTF2A1L, CACFD1, MED21, STX7, LFNG, HTR1B, LACTB, FRS2, WFS1, SUSD2, CTPS1, IKBKE, ATP1A4, TC2N, TMEM117, ZIC1, YEATS4, RASSF5, ZNF549, C11orf16, MICU3, NDUFAF7, FCGR2B, RGS7, B3GAT2, ABCC10, NUMBL, WDR90, MFAP3, DHX36, NFKBIE, MLPH, MYOZ1, SLC12A8, PSEN1, NEUROD2, GPR135, MRPL2, DOK3, SPTLC3, SLMAP, ZNF410, MED12L, TEKT3, KCNJ9, RTP3, CES5A, ENAH, ZNF138, H2BC11, MARK1, EIF2S1, KYNU, CPE, IL11RA, SRP9, CCDC50, TMEM106B, CD34, RASGRP3, SCN2B, C1orf226, ADGRG5, MARCHF3, EXOC3, C9orf152, NCBP3, CUL9, DPY30, RBM44, KCNAB3, LYSMD1, CHAF1B, GNL3, EFHC1, TEX29, GAD1, KLHL42, MFF, WDR7, GMDS, PTHLH, LIMS2, RNF141, ZNF117, SPOPL, ZNF391, BOK, SLC5A4, OSBPL6, IQSEC3, SYNPO, PTPRK, ZSCAN9, GPR65, MRPS35, SHISA2, QSER1, AMT, RPL36, WSB2, RNF123, TFEB, ERAP2, DNAI1, SGPP2, LEFTY2, SELENBP1, DAAM1, CREG1, ERICH2, ECD, NFYB, USP54, ABHD18, C5orf46, ADRA1A, FAM241B, GLRB, ZCCHC2, CNTN6, USP24, CADPS, NTN4, ALOX5, WFIKKN1, SPDL1, STON1-GTF2A1L, RAI14, ADH5, MYBPH, RPRD2, RARG, PHF14, SH2D4A, MT1X, METTL14, TOR3A, CNOT12, UBE2D4, GALNT16, SSPN, LIPI, RAB27A, OAS2, LZTS3, TARS2, ANKUB1, GNAO1, USP20, CPNE7, SLFNL1, ZDHHC4, C14orf132, TOR1A, SH3BGRL2, SLC60A2, ZBED4, CXCR6, TMEM135, PIBF1, ZPBP2, POLR3D, WLS, RAB3GAP2, GRIFIN, CCR5, NNT, C7orf25, TRIP13, NT5DC2, ZNF483, HDDC3, PGAP2, DRC11, TRAPPC2L, FOXK2, ZXDC, RNH1, PTK7, CRCP, MICOS13, CPSF2, ID4, SELENOS, AP3B2, FBXO45, GALNT14, HDHD5, TRAF3IP3, LTA4H, CA12, CCDC77, FASTKD1, METAP1, MUC20, GORASP1, SOAT1, NDUFB10, ATP23, PHYHIP, RALB, CCDC88C, KIF11, RGL2, PAFAH1B2, UPP2, MTMR7, EIF2AK2, TMED10, GTF3A, ST6GAL1, PHOSPHO2, PCDHGA2, EIF2AK1, RTKN2, IFFO2, PSD3, SLC7A9, COX16, MEAF6, BHLHE41, TRAM2, PIWIL2, PLA2G4A, FAM184A, USP53, URGCP, MYO1H, ITM2B, MRPL35, RASSF9, NKAIN4, ZNF793, RTN1, TDRD3, RFTN1, MYO3A, DTX1, CCDC28A, POPDC1, NUDT2, KIF13A, RCCD1, CPNE8, SPINK5, RNF122, OMA1, HHAT, APRT, PLXNA2, PTPRN2, BLK, SNX1, CTC1, IDE, CEP57, DYNC1LI1, BTN2A2, MGRN1, AMDHD1, STIM1, OTUD3, CD2AP, FOSL2, RAD51C, DNAH10, PRAG1, LARS1, FGD4, SLC9D1, GOLGA6L9, ZDHHC11, CPNE2, SEC24D, GABBR1, H2AC11, PON2, UBAP1, BAIAP2, SFTPC, NRAS, CAST, ANO3, ESPL1, SNRPF, PTPRR, POLR1F, NSL1, HEBP2, BMP1, HYOU1, SCMH1, LIN52, RMDN1, MTMR12, BNIPL, TRIM14, TBC1D32, CFAP70, SSRP1, MROH2A, RAB11A, CFAP36, ORMDL3, AKAP7, ITIH4, LBR, ALS2CL, HYAL3, NELL2, DBNL, APOA1, NOM1, MFHAS1, COLQ, LMTK2, UNC45A, RBP7, DISP1, AKAP13, MYEF2, RAD21, DNAAF4, CBFA2T2, ADAMTS18, MYOF, ATG14, SRSF8, TRIM49C, DUSP12, UST, PLEKHA5, ST8SIA5, ZBTB20, GALNT15, CFAP263, DNALI1, CNTN4, GSAP, POLR1D, GALC, SIRPB1, SPPL3, NISCH, GATB, SPICE1, FAABTP, SH3GLB1, POLR1A, ADD2, MSH6, KCTD10, CCDC91, ZNF622, OAS1, HPCAL4, TYSND1, VPS41, CYB5A, DNAH12, EIF3D, COL22A1, CHD1L, RNF24, CFAP44, VAPB, FIGNL1, H1-0, DGKD, FCHSD1, SYT1, CIAO3, HOOK1, TOP3B, SNRPE, EFEMP1, DDX6, MOB2, TUBGCP6, IMPG2, ADAM33, TJAP1, CYP2J2, CAMK2D, NDC1, MTIF3, FFAR4, SERPINB8, BTBD7, MANSC4, FAM181A, TOR1AIP1, PCM1, CLCN6, HAL, NENF, KIFAP3, PLA2G7, ZNF853, KMT2A, ARSA, PRSS23, C4BPB, LDLRAD2, MUC4, LRRC73, PTGR2, PIERCE2, LRRC56, CCDC78, RAB11FIP2, TMEM183A, UNC79, CDR2L, TTC21A, PSMA2, CNTFR, AKIP1, AP2A2, PROSER2, SPTLC1, CDH13, ATP5MC2, CRELD2, PAN2, MYLK4, FOLR3, CPNE4, ARHGAP31, ADGRG1, RNF168, ENDOD1, ARHGEF15, PDE11A, NBPF3, ZDHHC2, ITGB6, MCU, SLC9A3, TRIM68, TUBB2A, INPP5A, TATDN3, SMC2, TMEM63C, GK5, RECQL, UCHL1, WNT4, RHOBTB1, TNNC2, HAGHL, CDK18, RSPRY1, ARFGEF2, STXBP5L, PIK3IP1, SLCO4C1, RNF187, GATA3, MRPS16, ZNF273, LRFN1, AADAT, STK17A, GPC1, DCAF4, BIRC7, DNAJC24, HACD2, NBEA, ABRACL, PLSCR1, FAM161B, ADH6, TNFAIP6, VPS45, P2RX4, TREML4, ETAA1, NUDT5, FAM177B, PRRG4, GOLGA6L10, DEPP1, ADGRE1, APBB2, MRPL14, CLBA1, MORC3, LIPA, MOCS1, CTSO, SEMA4D, CMTM7, ZMYND10, MYO10, CNOT7, ZNF276, MAFK, UBAP1L, KDR, THSD7B, DEGS2, MRPS21, ZSCAN23, ARL6IP5, MICU2, GLO1, POFUT3, SIDT1, TAF1C, CXXC5, TRIM2, THRB, CAPN11, RBM19, PLLP, ZNF587, RHOF, XPO5, NEDD4L, CHN2, CCZ1, CRTAM, GALNT17, ERI1, MRPL32, CSNK1G1, ANXA5, PHACTR3, XDH, DCBLD1, DRC10, FAM120A, ZNF143, WDR72, CNGB3, S1PR3, EMC1, GPN1, NEK10, ALDH6A1, PAQR8, AMFR, CLPB, NIPSNAP2, ZDHHC17, ILDR2, CAMKK2, HCK, NREP, CTSS, FRMD6, MAVS, NUPR2, PRDX3, GAS2L2, CARD19, SUSD1, FBXO15, TRMT9B, L3HYPDH, PISD, NXPE3, SLC2A5, SUSD3, SLC39A5, MAF, DNAH14, TRPC6, VKORC1L1, INCENP, C1orf115, PARP3, ELOVL6, OAS3, BLVRA, MDN1, NICN1, DAGLB, CHST1, ISOC1, CEP89, SPINK7, MCTP1, RPL13, SUCLG1, COL20A1, LYVE1, HSDL2, ADI1, ERCC6L2, AHNAK2, WWOX, TNFAIP2, LEKR1, RAPGEF3, PLB1, SLC6A13, ABT1, TM4SF20, KLHL31, BICD2, SCUBE2, FAM219A, PPP1R21, STON1, ZNF577, ROR2, MIMS2, UFM1, VAX2, ODR4, ISLR, AVEN, RABL3, UBOX5, TENT4A, DPF3, PXDN, LGALS8, VWDE, CLN5, TLR2, BRSK2, CTSC, ADGRL2, PRDM8, TSTD1, PDC, NETO1, PRSS50, RTCB, TXNRD3, IL23A, OXCT1, CSNK2A2, RNF20, MFAP3L, ZNF280D, P2RX3, TEX9, GSTCD, AGFG1, SPX, GPD2, NME7, SSBP3, DUSP23, NTN1, GALNS, CUL7, IL18, SECISBP2, SEC14L6, CSAD, TCF7L1, FANCA, ACOT2, SIDT2, GALNT5, BDKRB1, CCDC175, PTAR1, YIPF1, MRAP, HFE, CYP11A1, TSPAN2, VAT1L, ENTPD5, EID3, SUOX, EGR2, EGFR, DDX18, LRIG3, PLEKHG1, TRAF6, PLGLB2, EXOC1, CNTN1, LHPP, ALKBH2, PDK1, DDIT4L, KIF16B, FCGR2C, PCNX2, MINAR1, ADIPOQ, PTPRB, TDRD5, MFN2, CLEC12B, RNF175, PLXNA1, CPA4, ERVH48-1, ADGRB3, TLR9, CLOCK, HDAC10, PMS2, AKAP19, SEMA3A, COL21A1, KLF3, PTDSS2, ATG4B, HIVEP3, HYAL1, TMEM63B, CTDP1, TUBB3, PPP2R5A, DDX60, KIF24, SUCLG2, RAP1B, DNAL1, CCDC88A, RASL11A, CPM, RASAL1, HSPG2, MVB12B, PNISR, UBE2T, COL13A1, FOXL1, ALG12, RAB38, PM20D2, TMEM267, SNAPC1, SLIT3, ADGRA3, TRIP4, SLC17A5, MMP7, NALF1, TFDP2, NECTIN1, PGBD1, G3BP1, APPL1, MMP28, HMGN3, SPRED2, PRKAB2, NPHP3, PCDHA7, OGN, ZFP69B, KIF1B, SMAP2, PLEKHO1, FDX2, C19orf18, ERV3-1, RRM1, PNMA8A, SLC35C1, PDE1A, LOXHD1, TMPRSS13, FBXO7, FRY, PCDH1, FAS, DNAJC9, SESTD1, UNG, GHR, H3C12, DEF8, RPS2, NUP98, SNX18, WNK2, FYCO1, ACOT1, SLC24A4, LMBR1, TMEM132D, BACC1, TAGLN, SECTM1, TUSC1, IRF6, CCR1, PIM3, RPH3AL, SLC4A11, THSD7A, DNAAF1, UTP25, PGAP4, RAB24, MMP27, SCIN, ZNF875, DDC, AARS2, CDC14A, MCM8, MINDY1, FRMD3, APOD, LY75, TOGARAM2, GFER, PYGL, SLC29A1, BPIFC, HSF2, PLAC8L1, UMAD1, UQCC6, ADPRHL1, TCF25, ADAMTS13, MIDEAS, FAM124B, REEP1, ZSCAN31, SLC24A3, PLA2R1, ARHGAP42, CEACAM19, MYL3, MIA, PRKRA, PCLO, BTN3A1, ZNF586, RAMAC, BCHE, LGI3, TM7SF3, PAPLN, FAM167A, NT5DC3, NRROS, KLHL23, CEP170B, SLC25A29, GLT1D1, NCAPH2, PKIA, GALT, BMP8B, ZDHHC20, COA1, DAPK1, SOAT2, L1TD1, ECM1, WDR4, MTMR11, OSTN, B4GALT1, FAM149B1, DENND6A, VLDLR, WRAP73, TAF1B, VNN1, ARHGEF26, PERP, POLD2, TNFRSF8, COL15A1
